Paper: PMC2768348
Gene lists read by software from the paper's tables and supplementary files (Rummagene). Names were converted to human gene symbols, whatever the organism studied; row order is not kept.

Column: v1.xml-Table_2-Closest_Gene
Genes (16): BBS10, C10orf88, CD36, CKAP5, CPEB2, FUT8, LNX1, LRRC4C, MPDZ, NINJ2, NPR3, PARP11, RB1, RYR3, TP63, TRMT9B

Column: v1.xml-Table_2-Additional_SNPs_at_P_10_5
Genes (17): API5, AVEN, C1QTNF7, CRACR2A, DLC1, F2, FAM24A, FIP1L1, GPHN, LPAR6, NFIB, NPR3, OPCML, OSBPL8, SEMA3C, TPRG1, WNK1
